Source: Rummagene, which extracts columns of genes from supplementary tables. Genes are given as human symbols even where the study used another organism, and not in the table's order.

Genes (21): ADRA2A, ADRB1, AR, CALM2, CHRM2, CHRNA2, DPP4, DRD1, ESR1, GABRA3, GABRA6, GSK3B, HTR2A, IL1B, IL6, LTA4H, MAOA, MAOB, NOS2, NOS3, NR3C2
Column: life-12-01925.pdf-4-Gene

Paper: PMC9696776
